Paper: PMC13677505
Source: Rummagene, which extracts columns of genes from supplementary tables. Genes are given as human symbols even where the study used another organism, and not in the table's order.

Column: Table1.xlsx-S7-Unnamed_1
Genes (5): ADH7, CPXM1, FUT3, GZMM, LYPD3
